Paper: PMC2769239
Source: Rummagene, which extracts columns of genes from supplementary tables. Genes are given as human symbols even where the study used another organism, and not in the table's order.

Column: dddt-3-089.nxml--Imatinib; dddt-3-089.nxml--Nilotinib
Caption: and nilotinib, which is presumably responsible for the latter agents’ relatively toxic clinical profile (**Table 2**)  Targets of the first- and second-generation tyrosine kinase inhibitorsMYT1NLKPTK6/BrkQIKQSKRAF1RETRIPK2SLKSTK36/ULKSYKTA03TESK2TYK2ZAK
Genes (5): ABL1, DDR1, KIT, NQO2, PDGFRB

Column: dddt-3-089.nxml--Dasatinib
Genes (16): ABL1, BLK, BMX, BTK, CSK, FGR, FRK, FYN, HCK, KIT, LCK, LYN, PDGFRB, SRC, TEC, TXK

Column: dddt-3-089.nxml--Unnamed_3
Genes (15): ACVR2A, BRAF, DDR1, DDR2, EPHA2, EPHA3, EPHA4, EPHA5, GAK, GCK, ILK, LIMK1, LIMK2, PTK2, TNK2

Column: dddt-3-089.nxml--Unnamed_4
Genes (12): MAP3K20, MYT1, NLK, RAF1, RET, RIPK2, SIK2, SIK3, SLK, SYK, TESK2, TYK2
